Paper: PMC12597689
Source: Rummagene, which extracts columns of genes from supplementary tables. Genes are given as human symbols even where the study used another organism, and not in the table's order.

Column: mmc2.xlsx-Supplemental_Table_2-Unnamed_1
Genes (1736): AAGAB, AAK1, ABCA1, ABCB5, ABCD1, ABCD2, ABCD3, ABCE1, ABCF1, ABCF3, ABI1, ABI2, ABL2, ABR, ABRA, ACAA1, ACACA, ACAD8, ACAD9, ACADM, ACAT1, ACBD3, ACBD5, ACLY, ACOT1, ACOT7, ACOT8, ACOT9, ACOX1, ACOX3, ACSL1, ACSL3, ACSL4, ACSS2, ACTA1, ACTB, ACTC1, ACTG1, ACTN1, ACTN4, ACYP1, ACYP2, ADAR, ADD1, ADD2, ADH5, ADK, ADRM1, AFAP1, AGAP1, AGAP3, AGFG1, AGK, AGL, AGO1, AGO3, AGPS, AGRN, AHCY, AHSA1, AHSG, AIFM1, AIMP1, AIMP2, AIP, AIPL1, AJUBA, AKT1, ALCAM, ALDH18A1, ALDH2, ALDH5A1, ALDOA, ALDOC, ALYREF, AMD1, AMER2, AMPD2, AMPD3, AMPH, ANK2, ANK3, ANXA1, ANXA11, ANXA2, ANXA3, ANXA4, ANXA5, ANXA6, ANXA7, AP1B1, AP1G1, AP1M1, AP2A1, AP2A2, AP2B1, AP2M1, AP3B1, AP3B2, AP3D1, AP3M1, AP3S1, APBA1, APBB1, APEH, APEX1, API5, APLP1, APMAP, APOA1, APOBEC3H, APOC3, APOE, APOO, ARAF, ARCN1, ARF3, ARF4, ARF5, ARF6, ARFGEF1, ARL1, ARL15, ARL2, ARL3, ARL4C, ARL6IP5, ARL8A, ARL8B, ARMC1, ARMC6, ARPC2, ARPC3, ARPC4, ARPC5, ARRB1, ARSB, ASAH1, ASAH2, ASCC3, ASNS, ASPH, ATAD1, ATCAY, ATG3, ATG4B, ATG9A, ATOX1, ATP5F1E, ATP5ME, ATP5MG, ATP5MK, ATP5PD, ATP5PO, ATP6AP2, ATP6V0A1, ATP6V0C, ATP6V1D, ATP6V1F, ATP9A, ATXN10, ATXN2, AUP1, AURKAIP1, AVL9, AZGP1, B3GALT4, BACH1, BAG3, BAG6, BANF1, BASP1, BAX, BBS7, BCAM, BCAP31, BCAT1, BCAT2, BCR, BDH2, BDNF, BICD1, BIN1, BLMH, BLVRB, BMP1, BMPR2, BOLA2, BPHL, BPNT1, BPTF, BRSK1, BRWD1, BSCL2, BSN, BTAF1, BTBD2, BTF3, BUB3, BZW1, BZW2, C1QBP, C1R, C6orf58, CAB39, CADM1, CADM3, CADM4, CALB1, CALD1, CALR, CALU, CAMKV, CAMLG, CAND1, CAP1, CAP2, CAPG, CAPZB, CARM1, CASP3, CAVIN1, CBARP, CBL, CBR1, CBX3, CBX5, CCAR2, CCDC6, CCDC88A, CCN1, CCN2, CCN6, CCNY, CCT6A, CCZ1, CD276, CD44, CD47, CD59, CD63, CD81, CDC37, CDC42, CDC42BPB, CDC42EP2, CDC42EP4, CDC5L, CDH11, CDK16, CDK5, CDS2, CDV3, CEMIP2, CENPU, CENPV, CEP41, CERS1, CERS2, CFB, CHD4, CHGB, CHID1, CHMP5, CHMP7, CHP1, CHTOP, CIRBP, CISD1, CISD2, CKAP4, CKAP5, CLCN3, CLCN6, CLIC1, CLIC4, CLINT1, CLIP1, CLIP2, CLIP3, CLN5, CLSTN2, CLSTN3, CLVS2, CMC1, CMC2, CMIP, CNBP, CNDP2, CNN1, CNN2, CNN3, CNOT1, CNOT3, CNOT7, CNP, CNPY2, CNTFR, CNTN1, CNTN2, CNTN5, COA7, COMT, COPA, COPB1, COPB2, COPE, COPG1, COPG2, COPS4, COPS5, COPS6, COPS7A, COPS7B, COPS8, COPZ1, CORO7, COTL1, COX20, COX5A, COX5B, CPEB4, CPLX2, CPNE1, CPNE2, CPNE3, CPNE7, CPSF1, CPSF3, CPSF6, CPSF7, CPVL, CRIP2, CRK, CRKL, CRTAP, CRTC1, CSDE1, CSE1L, CSK, CSN2, CSN3, CSNK2B, CSRP1, CSRP2, CSTF3, CTBP1, CTBP2, CTSA, CUL1, CUL2, CUL3, CUL4B, CUL5, CUTA, CYB5A, CYB5B, CYCS, DAAM1, DAD1, DBNL, DCAF7, DCAKD, DCD, DCLK1, DCLK2, DCP1A, DCPH1, DCTN1, DCTN2, DCTN3, DCTN4, DCTN5, DCTN6, DCX, DCXR, DDAH1, DDAH2, DDB1, DDOST, DDX1, DDX17, DDX21, DDX23, DDX3X, DDX3Y, DDX41, DDX5, DDX6, DECR1, DENND11, DENR, DERL2, DFFA, DHCR7, DHRS1, DHRS7, DHX15, DHX30, DHX57, DHX9, DIP2B, DIP2C, DISP2, DKC1, DKK3, DLD, DLG1, DLG3, DLG4, DMXL2, DNAAF10, DNER, DNM1L, DNM2, DNMT1, DNPEP, DNTT, DOCK3, DOCK4, DOCK7, DPH5, DPM1, DPP3, DPP6, DPP7, DPP8, DRG1, DSG1, DSG2, DTD1, DTNB, DTX3, DUS3L, DUT, DVL2, EBP, ECEL1, ECH1, ECI1, ECPAS, ECSIT, EDC3, EDC4, EDF1, EDIL3, EEA1, EEF1A1, EEF1B2, EEF1D, EEF1G, EEF2, EEFSEC, EFHD2, EFNB3, EGLN1, EHBP1, EHD1, EHD3, EHD4, EI24, EIF2A, EIF3A, EIF3B, EIF3D, EIF3E, EIF3F, EIF3G, EIF3H, EIF3I, EIF3J, EIF3K, EIF3L, EIF3M, EIPR1, ELAVL1, ELOB, ELOC, EMC1, EMC2, EMD, EMSY, ENAH, ENC1, EPB41, EPDR1, EPHA4, EPHB2, EPPK1, ERH, ERO1A, ERP29, ERP44, ERVMER34-1, ESYT1, ESYT2, ETFA, ETFB, ETHE1, ETNK1, ETV6, EVI5L, EVL, EWSR1, EXOC1, EXOC2, EXOC3, EXOC4, EXOC5, EXOC7, EXOC8, EXOG, EXTL2, FABP5, FADS2, FAF1, FAF2, FAHD1, FAM3C, FARP1, FAS, FAT3, FBLL1, FBLN1, FBN1, FBXO2, FBXO41, FBXW11, FCGR1A, FDPS, FER, FERMT3, FHL1, FHL2, FHL3, FIBP, FKBP2, FKBP3, FKBP4, FKBP8, FKBP9, FLII, FLNA, FLNB, FLNC, FLOT1, FLOT2, FMNL1, FMNL2, FMR1, FN1, FN3K, FOCAD, FRY, FSCN1, FSD1, FSD1L, FTO, FUBP1, FUS, FUT8, FXR1, FXR2, FXYD6, FYN, FYTTD1, G3BP1, G3BP2, G6PD, GAA, GAK, GALC, GALE, GAMT, GAN, GANAB, GATD1, GATD3, GCDH, GCN1, GDAP1, GDE1, GDF15, GDNF, GDPD1, GFM1, GFPT1, GFPT2, GFRA1, GFRA2, GGCT, GGH, GGPS1, GGT7, GIT1, GLIPR2, GLMN, GLOD4, GLRX3, GLRX5, GMDS, GMFB, GMPPA, GMPR2, GNA11, GNA13, GNAI1, GNAI2, GNAI3, GNAO1, GNAQ, GNAS, GNAZ, GNL1, GNPAT, GNS, GOLM1, GOLM2, GOPC, GPAA1, GPAT4, GPBP1, GPC1, GPC2, GPC4, GPC6, GPD1L, GPD2, GPHN, GPRIN3, GPSM1, GPX1, GPX3, GPX4, GRB2, GREM1, GRHPR, GRIA4, GRIN1, GRIP1, GRK4, GRK7, GRN, GRSF1, GRWD1, GSDME, GSK3A, GSK3B, GSPT2, GSTA4, GSTM2, GSTM3, GSTO1, GSTP1, GSTZ1, GTF2I, GYS1, H1-0, H1-10, H2AC25, H2AX, H2AZ2, HACD3, HACL2, HADHA, HADHB, HAGH, HBB, HBS1L, HCFC1, HDAC2, HDAC6, HDGF, HDHD2, HDHD5, HEBP1, HEBP2, HERC1, HERC2, HERC4, HEXA, HEXB, HGH1, HGS, HIBCH, HID1, HINT1, HINT2, HINT3, HIP1, HIP1R, HK1, HM13, HMGA1, HMGA2, HMGB1, HMGB2, HMGB3, HMGN1, HMOX2, HNRNPC, HNRNPD, HNRNPF, HNRNPK, HNRNPL, HNRNPM, HNRNPR, HNRNPU, HOOK3, HPRT1, HRG, HSD17B10, HSDL1, HSDL2, HSF5, HSPA5, HSPA9, HSPB1, HTRA1, HTRA2, HUWE1, HYOU1, IAH1, IDH3A, IDH3G, IDI1, IDS, IFIT5, IFT27, IGBP1, IGF2R, IGFBP2, IGSF3, IGSF8, IKBIP, IKZF4, IL7, ILF2, ILF3, IMPA1, INO80, IPO4, IPO5, IPO7, IPO9, IRGQ, ISLR2, ISOC1, ISOC2, IST1, ISYNA1, ITIH2, ITIH4, ITM2C, ITPA, ITSN1, IVD, JAK1, JPT1, KALRN, KAT8, KDSR, KHSRP, KIF1A, KIF2A, KIF3A, KIF3B, KIF5A, KIF5B, KIF5C, KIFAP3, KIFBP, KLC1, KLC2, KLC4, KMT2A, KPNB1, KPRP, KRT7, KRT8, KTN1, KYAT3, L1CAM, LACTB, LAMA1, LAMA5, LAMB1, LAMC1, LAMP1, LAMP2, LARP1, LARP6, LAS1L, LASP1, LATS1, LCMT1, LDAH, LDHA, LDHB, LEMD2, LETM1, LGMN, LIN7A, LIN7C, LMAN1, LMAN2, LMBRD1, LMCD1, LMNA, LMNB1, LMNB2, LMTK3, LOXL2, LPIN3, LPP, LRP1, LRP4, LSAMP, LSM1, LSM12, LSM2, LSM4, LSM6, LSM8, LUZP1, LY6H, LZTS1, MACF1, MADD, MAGI1, MAGI3, MAGOHB, MAGT1, MAMDC4, MANBA, MANF, MAP1A, MAP1B, MAP1S, MAP2, MAP4, MAP6, MAPK8IP1, MAPK8IP2, MAPK8IP3, MAPT, MARK1, MARK2, MARK3, MARK4, MASP1, MAT2B, MATN2, MATR3, MAVS, MBOAT7, MCAM, MCAT, MCCC2, MCTS1, MCU, MEAK7, MECP2, MECR, MESD, MEST, MFF, MFGE8, MFN1, MFN2, MGST3, MIA3, MIB1, MIEN1, MIF, MINK1, MIXL1, MLEC, MLLT11, MLST8, MMAB, MMEL1, MMGT1, MMS19, MOAP1, MOB4, MOGS, MON2, MOV10, MOXD1, MPC1, MPP2, MPP3, MPRIP, MRC2, MRM3, MRS2, MSH2, MSMO1, MT-ATP6, MT-CO2, MT-CYB, MTAP, MTCH1, MTCH2, MTCL3, MTDH, MTMR6, MTMR7, MTMR9, MTPN, MTX1, MTX2, MVP, MYADM, MYD88, MYDGF, MYEF2, MYG1, MYH10, MYH14, MYH9, MYL6, MYL9, MYO1B, MYO1C, MYO5A, MYOF, NAA10, NAA15, NACA, NACAD, NACC1, NAGK, NAMPT, NAV1, NBAS, NBEA, NCALD, NCAM1, NCAM2, NCAN, NCDN, NCKAP1, NCLN, NCOA5, NCS1, NDEL1, NDRG1, NDRG2, NDRG4, NEDD8, NEFH, NEFL, NEFM, NEGR1, NEK7, NELFE, NEMF, NENF, NEO1, NEXN, NF1, NFASC, NFRKB, NID1, NIT1, NIT2, NLGN2, NME1, NME2, NMT1, NNMT, NOD2, NOL4, NOL4L, NOLC1, NOMO2, NONO, NOP56, NOP58, NOVA1, NOVA2, NPC2, NPLOC4, NPM1, NPNT, NPTN, NR2C1, NRBP1, NRCAM, NRDC, NRP1, NRP2, NSDHL, NSF, NTM, NTMT1, NTPCR, NTRK3, NUCB1, NUCKS1, NUDC, NUDT16L1, NUDT21, NUDT3, NUDT5, NUDT9, NUMA1, NUMBL, NUP62, NUP93, NUTF2, NXF1, NXN, OAT, OCRL, OGA, OGDHL, OGT, OLA1, OPA1, OPCML, OPTN, OS9, OSBP, OSTC, OTUB1, OXA1L, OXSR1, P2RX3, P3H1, P3H4, P4HA1, P4HA2, P4HB, PA2G4, PABPC1, PABPC4, PABPN1, PACS1, PADI2, PAFAH1B1, PAIP1, PAK1, PAK2, PAK3, PAK5, PALLD, PALM, PALM2AKAP2, PALM3, PANK4, PARD3, PARK7, PARP1, PAWR, PBDC1, PBRM1, PBX1, PCBP1, PCBP2, PCBP3, PCBP4, PCCA, PCCB, PCDH1, PCDH9, PCLO, PCM1, PCNP, PCNT, PCSK1, PDCD6, PDCL3, PDE12, PDE4B, PDIA3, PDIA4, PDIA6, PDK1, PDPK1, PDXK, PEA15, PEBP1, PEF1, PELP1, PEPD, PEX5, PFDN1, PFDN2, PFDN5, PGAM1, PGAM5, PGAP1, PGK1, PGM1, PGM3, PHB1, PHB2, PHF10, PHF24, PHF5A, PHGDH, PHPT1, PI4KA, PICK1, PIGK, PIGS, PIGT, PIN1, PIN4, PJA2, PKP1, PLCB1, PLCG1, PLD3, PLEC, PLIN1, PLIN3, PLOD1, PLOD2, PLPBP, PML, PMM1, PMPCB, PMVK, POLDIP3, POLR2A, POLR2B, PON1, PON2, PON3, POSTN, PPIA, PPIB, PPID, PPIH, PPIL1, PPIL3, PPIP5K2, PPM1A, PPM1B, PPM1E, PPM1F, PPM1G, PPME1, PPOX, PPP1CA, PPP1CB, PPP1R12A, PPP1R3A, PPP2R1A, PPP5C, PPP6R1, PPT1, PQBP1, PRAF2, PRDX1, PRDX2, PRDX3, PRDX4, PRDX5, PRDX6, PREB, PREP, PRG4, PRKDC, PRKRA, PRMT1, PRPF19, PRPS1, PRR36, PRRC1, PRRT2, PRUNE1, PSD2, PSD3, PSIP1, PSMD1, PSMD2, PSMD3, PSMD4, PSMD5, PSMD6, PSMD7, PSMD8, PSMD9, PSME1, PSME2, PSME3, PSMF1, PSPC1, PTBP1, PTBP2, PTBP3, PTCD3, PTGES2, PTGFRN, PTGR1, PTH2, PTK7, PTMA, PTMS, PTPA, PTPRG, PTPRN, PTPRS, PTTG1, PTX4, PUF60, PUM1, PURA, PURB, PXDN, PYGB, PYM1, QDPR, RAB10, RAB12, RAB14, RAB15, RAB18, RAB1A, RAB1B, RAB21, RAB23, RAB2A, RAB2B, RAB30, RAB35, RAB3A, RAB3B, RAB3C, RAB3D, RAB4A, RAB4B, RAB5A, RAB5B, RAB5C, RAB6A, RAB6B, RAB6C, RAB7A, RAB8A, RAB8B, RAB9A, RAC1, RAC3, RACK1, RAI14, RALA, RALB, RALY, RAN, RAP1B, RAP1GDS1, RAP2A, RAPH1, RASAL2, RBBP4, RBBP7, RBM12, RBM14, RBM25, RBM3, RBM39, RBM4, RBM8A, RBMS1, RBMX, RBX1, RCAN2, RCN1, RCN2, RDH11, RDH13, REEP1, REEP5, REM2, RENBP, RER1, RFTN1, RGMA, RGMB, RGS11, RHEB, RHOA, RHOB, RHOC, RHOT1, RIC8A, RIMS1, RMDN3, RNF17, RNF41, RNPS1, RO60, ROCK2, RPL14, RPN1, RPN2, RPTOR, RRAGA, RRAGC, RRAS, RRAS2, RRBP1, RRM1, RSF1, RSU1, RTCA, RTCB, RTN1, RTN3, RTN4, RUFY2, RUFY3, SACM1L, SACS, SAE1, SAFB, SAFB2, SAMM50, SAP18, SAR1A, SAR1B, SARM1, SARNP, SART3, SASS6, SBDS, SBF1, SCFD1, SCG2, SCG3, SCN2A, SCN3A, SCN3B, SCO2, SCP2, SCRN1, SCYL1, SCYL2, SDC3, SDHA, SDHB, SDSL, SEC13, SEC62, SEC63, SELENOH, SELENOI, SELENOT, SEMG1, SEPTIN11, SEPTIN2, SEPTIN3, SEPTIN5, SEPTIN6, SEPTIN7, SEPTIN8, SEPTIN9, SET, SETD3, SF3A3, SF3B1, SF3B2, SF3B3, SF3B4, SFPQ, SFRP1, SFXN1, SFXN3, SGIP1, SGPL1, SGTA, SGTB, SHOC2, SHPK, SIAE, SKIC2, SKIC3, SKIC8, SKP1, SLC18A3, SLC1A4, SLC25A10, SLC25A6, SLC30A7, SLC30A9, SLC44A2, SLIRP, SLIT2, SLK, SLTM, SMAD5, SMAP1, SMAP2, SMNDC1, SMPD1, SMU1, SMYD3, SMYD5, SNAP91, SND1, SNF8, SNPH, SNRK, SNRPA, SNRPD1, SNRPD2, SNRPD3, SNW1, SNX1, SNX12, SNX18, SNX2, SNX27, SNX3, SNX30, SNX4, SNX6, SON, SORBS3, SOS1, SOX15, SPAG1, SPAG9, SPCS2, SPCS3, SPECC1L, SPEN, SPG21, SPHK2, SPNS1, SPRY4, SPTBN1, SRC, SRP14, SRP19, SRP54, SRP68, SRP72, SRPK2, SRPRA, SRPRB, SRR, SRRM1, SRRM2, SRRT, SRSF1, SRSF2, SRSF3, SRSF4, SRSF5, SRSF6, SRSF7, SRSF9, SSBP1, SSRP1, STAM, STAT1, STAT3, STAU1, STAU2, STBD1, STC1, STIM1, STIP1, STK24, STK39, STK4, STMN1, STMN2, STMN3, STMN4, STOM, STRAP, STRN3, STRN4, STT3A, STT3B, STUB1, STX12, STX1A, STX1B, STX5, STX7, SUGP2, SUMF2, SUMO4, SUN2, SURF4, SV2A, SV2C, SVIL, SYAP1, SYCE1, SYCP3, SYK, SYN1, SYN2, SYN3, SYNC, SYNJ1, SYNM, SYNPO, SYT1, SYT11, SYT13, SYT17, SYT2, SYT5, TAB1, TACC2, TACO1, TAF15, TANC2, TAOK1, TBCA, TBCB, TBCC, TBCD, TBCE, TBL2, TCAF1, TCF25, TDRD3, TDRKH, TEC, TECR, TES, TEX10, TFAM, TFB1M, TFCP2, TFG, TFRC, TGM1, TGM2, THBS2, THOP1, THRB, THY1, TIA1, TIAL1, TIGAR, TIMM29, TIMM44, TIMM50, TIMP3, TIPRL, TJP2, TKFC, TKT, TLN1, TLN2, TMA7, TMC1, TMCO1, TMED4, TMED7, TMED8, TMED9, TMOD2, TMOD3, TMX1, TMX2, TMX3, TMX4, TNIK, TNIP2, TNPO1, TNPO2, TNPO3, TNS2, TOM1, TOMM34, TOMM40, TOP1, TOP2B, TOR1A, TPBG, TPD52, TPD52L2, TPM1, TPM2, TPM3, TPM4, TPP1, TPP2, TPPP, TPPP3, TPR, TPT1, TRA2A, TRA2B, TRAK1, TRAP1, TRIM2, TRIM21, TRIM28, TRIM3, TRIM4, TRIO, TRIOBP, TRNT1, TRPC6, TRPV1, TRUB1, TSC2, TSFM, TSN, TSNAX, TSSK4, TTC1, TTC3, TTC5, TTL, TUBGCP4, TUBGCP6, TUFM, TUSC3, TWF1, TWF2, TXLNA, TXNL1, TXNRD1, TYRP1, U2AF2, UBA1, UBA3, UBA6, UBE2H, UBE2K, UBE2M, UBE2N, UBE2O, UBE2Z, UBE3A, UBE3B, UBE4A, UBFD1, UBR3, UBR4, UBTF, UCHL1, UCHL3, UCHL5, UFD1, UFL1, UFM1, UFSP2, UGDH, UMPS, UPF1, UQCR10, UQCRC1, UQCRC2, USH2A, USO1, USP9X, VAC14, VAMP2, VAPA, VAPB, VASP, VAT1, VAT1L, VBP1, VCAN, VCL, VDAC1, VDAC2, VDAC3, VGF, VIPAS39, VPS11, VPS16, VPS18, VPS25, VPS28, VPS29, VPS35, VPS36, VPS45, VPS4A, VPS4B, VPS51, VPS52, VSX2, VTA1, WAC, WASF1, WASF3, WBP2, WDFY1, WDFY3, WDR1, WDR13, WDR18, WDR26, WDR37, WDR44, WDR45B, WDR47, WDR5, WDR6, WDR7, WDR77, WDR82, WFS1, WNK2, XIRP2, XPO1, XPO7, XPOT, XPR1, XRCC1, XRCC5, XRCC6, XRN2, YIF1A, YIPF5, YIPF6, YKT6, YLPM1, ZEB2, ZFPL1, ZFR, ZMPSTE24, ZMYM2, ZPR1, ZW10, ZYX

Column: mmc3.xlsx-Supplemental_Table_S3-Unnamed_1
Genes (1735): AAGAB, AAK1, ABCA1, ABCB5, ABCD1, ABCD2, ABCD3, ABCE1, ABCF1, ABCF3, ABI1, ABI2, ABL2, ABR, ABRA, ACAA1, ACACA, ACAD8, ACAD9, ACADM, ACAT1, ACBD3, ACBD5, ACLY, ACOT1, ACOT7, ACOT8, ACOT9, ACOX1, ACOX3, ACSL1, ACSL3, ACSL4, ACSS2, ACTA1, ACTB, ACTC1, ACTG1, ACTN1, ACTN4, ACYP1, ACYP2, ADAR, ADD1, ADD2, ADH5, ADK, ADRM1, AFAP1, AGAP1, AGAP3, AGFG1, AGK, AGL, AGO1, AGO3, AGPS, AGRN, AHCY, AHSA1, AHSG, AIFM1, AIMP1, AIMP2, AIP, AIPL1, AJUBA, AKT1, ALCAM, ALDH18A1, ALDH2, ALDH5A1, ALDOA, ALDOC, ALYREF, AMD1, AMER2, AMPD2, AMPD3, AMPH, ANK2, ANK3, ANXA1, ANXA11, ANXA2, ANXA3, ANXA4, ANXA5, ANXA6, ANXA7, AP1B1, AP1G1, AP1M1, AP2A1, AP2A2, AP2B1, AP2M1, AP3B1, AP3B2, AP3D1, AP3M1, AP3S1, APBA1, APBB1, APEH, APEX1, API5, APLP1, APMAP, APOA1, APOBEC3H, APOC3, APOE, APOO, ARAF, ARCN1, ARF3, ARF4, ARF5, ARF6, ARFGEF1, ARL1, ARL15, ARL2, ARL3, ARL4C, ARL6IP5, ARL8A, ARL8B, ARMC1, ARMC6, ARPC2, ARPC3, ARPC4, ARPC5, ARRB1, ARSB, ASAH1, ASAH2, ASCC3, ASNS, ASPH, ATAD1, ATCAY, ATG3, ATG4B, ATG9A, ATOX1, ATP5F1E, ATP5ME, ATP5MG, ATP5MK, ATP5PD, ATP5PO, ATP6AP2, ATP6V0A1, ATP6V0C, ATP6V1D, ATP6V1F, ATP9A, ATXN10, ATXN2, AUP1, AURKAIP1, AVL9, AZGP1, B3GALT4, BACH1, BAG3, BAG6, BANF1, BASP1, BAX, BBS7, BCAM, BCAP31, BCAT1, BCAT2, BCR, BDH2, BDNF, BICD1, BIN1, BLMH, BLVRB, BMP1, BMPR2, BOLA2, BPHL, BPNT1, BPTF, BRSK1, BRWD1, BSCL2, BSN, BTAF1, BTBD2, BTF3, BUB3, BZW1, BZW2, C1QBP, C1R, C6orf58, CAB39, CADM1, CADM3, CADM4, CALB1, CALD1, CALR, CALU, CAMKV, CAMLG, CAND1, CAP1, CAP2, CAPG, CAPZB, CARM1, CASP3, CAVIN1, CBARP, CBL, CBR1, CBX3, CBX5, CCAR2, CCDC6, CCDC88A, CCN1, CCN2, CCN6, CCNY, CCT6A, CCZ1, CD276, CD44, CD47, CD59, CD63, CD81, CDC37, CDC42, CDC42BPB, CDC42EP2, CDC42EP4, CDC5L, CDH11, CDK16, CDK5, CDS2, CDV3, CEMIP2, CENPU, CENPV, CEP41, CERS1, CERS2, CFB, CHD4, CHGB, CHID1, CHMP5, CHMP7, CHP1, CHTOP, CIRBP, CISD1, CISD2, CKAP4, CKAP5, CLCN3, CLCN6, CLIC1, CLIC4, CLINT1, CLIP1, CLIP2, CLIP3, CLN5, CLSTN2, CLSTN3, CLVS2, CMC1, CMC2, CMIP, CNBP, CNDP2, CNN1, CNN2, CNN3, CNOT1, CNOT3, CNOT7, CNP, CNPY2, CNTFR, CNTN1, CNTN2, CNTN5, COA7, COMT, COPA, COPB1, COPB2, COPE, COPG1, COPG2, COPS4, COPS5, COPS6, COPS7A, COPS7B, COPS8, COPZ1, CORO7, COTL1, COX20, COX5A, COX5B, CPEB4, CPLX2, CPNE1, CPNE2, CPNE3, CPNE7, CPSF1, CPSF3, CPSF6, CPSF7, CPVL, CRIP2, CRK, CRKL, CRTAP, CRTC1, CSDE1, CSE1L, CSK, CSN2, CSN3, CSNK2B, CSRP1, CSRP2, CSTF3, CTBP1, CTBP2, CTSA, CUL1, CUL2, CUL3, CUL4B, CUL5, CUTA, CYB5A, CYB5B, CYCS, DAAM1, DAD1, DBNL, DCAF7, DCAKD, DCD, DCLK1, DCLK2, DCP1A, DCPH1, DCTN1, DCTN2, DCTN3, DCTN4, DCTN5, DCTN6, DCX, DCXR, DDAH1, DDAH2, DDB1, DDOST, DDX1, DDX17, DDX21, DDX23, DDX3X, DDX3Y, DDX41, DDX5, DDX6, DECR1, DENND11, DENR, DERL2, DFFA, DHCR7, DHRS1, DHRS7, DHX15, DHX30, DHX57, DHX9, DIP2B, DIP2C, DISP2, DKC1, DKK3, DLD, DLG1, DLG3, DLG4, DMXL2, DNAAF10, DNER, DNM1L, DNM2, DNMT1, DNPEP, DNTT, DOCK3, DOCK4, DOCK7, DPH5, DPM1, DPP3, DPP6, DPP7, DPP8, DRG1, DSG1, DSG2, DTD1, DTNB, DTX3, DUS3L, DUT, DVL2, EBP, ECEL1, ECH1, ECI1, ECPAS, ECSIT, EDC3, EDC4, EDF1, EDIL3, EEA1, EEF1A1, EEF1B2, EEF1D, EEF1G, EEF2, EEFSEC, EFHD2, EFNB3, EGLN1, EHBP1, EHD1, EHD3, EHD4, EI24, EIF2A, EIF3A, EIF3B, EIF3D, EIF3E, EIF3F, EIF3G, EIF3H, EIF3I, EIF3J, EIF3K, EIF3L, EIF3M, EIPR1, ELAVL1, ELOB, ELOC, EMC1, EMC2, EMD, EMSY, ENAH, ENC1, EPB41, EPDR1, EPHA4, EPHB2, EPPK1, ERH, ERO1A, ERP29, ERP44, ERVMER34-1, ESYT1, ESYT2, ETFA, ETFB, ETHE1, ETNK1, ETV6, EVI5L, EVL, EWSR1, EXOC1, EXOC2, EXOC3, EXOC4, EXOC5, EXOC7, EXOC8, EXOG, EXTL2, FABP5, FADS2, FAF1, FAF2, FAHD1, FAM3C, FARP1, FAS, FAT3, FBLL1, FBLN1, FBN1, FBXO2, FBXO41, FBXW11, FCGR1A, FDPS, FER, FERMT3, FHL1, FHL2, FHL3, FIBP, FKBP2, FKBP3, FKBP4, FKBP8, FKBP9, FLII, FLNA, FLNB, FLNC, FLOT1, FLOT2, FMNL1, FMNL2, FMR1, FN1, FN3K, FOCAD, FRY, FSCN1, FSD1, FSD1L, FTO, FUBP1, FUS, FUT8, FXR1, FXR2, FXYD6, FYN, FYTTD1, G3BP1, G3BP2, G6PD, GAA, GAK, GALC, GALE, GAMT, GAN, GANAB, GATD1, GATD3, GCDH, GCN1, GDAP1, GDE1, GDF15, GDNF, GDPD1, GFM1, GFPT1, GFPT2, GFRA1, GFRA2, GGCT, GGH, GGPS1, GGT7, GIT1, GLIPR2, GLMN, GLOD4, GLRX3, GLRX5, GMDS, GMFB, GMPPA, GMPR2, GNA11, GNA13, GNAI1, GNAI2, GNAI3, GNAO1, GNAQ, GNAS, GNAZ, GNL1, GNPAT, GNS, GOLM1, GOLM2, GOPC, GPAA1, GPAT4, GPBP1, GPC1, GPC2, GPC4, GPC6, GPD1L, GPD2, GPHN, GPRIN3, GPSM1, GPX1, GPX3, GPX4, GRB2, GREM1, GRHPR, GRIA4, GRIN1, GRIP1, GRK4, GRK7, GRN, GRSF1, GRWD1, GSDME, GSK3A, GSK3B, GSPT2, GSTA4, GSTM2, GSTM3, GSTO1, GSTP1, GSTZ1, GTF2I, GYS1, H1-0, H1-10, H2AC25, H2AX, H2AZ2, HACD3, HACL2, HADHA, HADHB, HAGH, HBB, HBS1L, HCFC1, HDAC2, HDAC6, HDGF, HDHD2, HDHD5, HEBP1, HEBP2, HERC1, HERC2, HERC4, HEXA, HEXB, HGH1, HGS, HIBCH, HID1, HINT1, HINT2, HINT3, HIP1, HIP1R, HK1, HM13, HMGA1, HMGA2, HMGB1, HMGB2, HMGB3, HMGN1, HMOX2, HNRNPC, HNRNPD, HNRNPF, HNRNPK, HNRNPL, HNRNPM, HNRNPR, HNRNPU, HOOK3, HPRT1, HRG, HSD17B10, HSDL1, HSDL2, HSF5, HSPA5, HSPA9, HSPB1, HTRA1, HTRA2, HUWE1, HYOU1, IAH1, IDH3A, IDH3G, IDI1, IDS, IFIT5, IFT27, IGBP1, IGF2R, IGFBP2, IGSF3, IGSF8, IKBIP, IKZF4, IL7, ILF2, ILF3, IMPA1, INO80, IPO4, IPO5, IPO7, IPO9, IRGQ, ISLR2, ISOC1, ISOC2, IST1, ISYNA1, ITIH2, ITIH4, ITM2C, ITPA, ITSN1, IVD, JAK1, JPT1, KALRN, KAT8, KDSR, KHSRP, KIF1A, KIF2A, KIF3A, KIF3B, KIF5A, KIF5B, KIFAP3, KIFBP, KLC1, KLC2, KLC4, KMT2A, KPNB1, KPRP, KRT7, KRT8, KTN1, KYAT3, L1CAM, LACTB, LAMA1, LAMA5, LAMB1, LAMC1, LAMP1, LAMP2, LARP1, LARP6, LAS1L, LASP1, LATS1, LCMT1, LDAH, LDHA, LDHB, LEMD2, LETM1, LGMN, LIN7A, LIN7C, LMAN1, LMAN2, LMBRD1, LMCD1, LMNA, LMNB1, LMNB2, LMTK3, LOXL2, LPIN3, LPP, LRP1, LRP4, LSAMP, LSM1, LSM12, LSM2, LSM4, LSM6, LSM8, LUZP1, LY6H, LZTS1, MACF1, MADD, MAGI1, MAGI3, MAGOHB, MAGT1, MAMDC4, MANBA, MANF, MAP1A, MAP1B, MAP1S, MAP2, MAP4, MAP6, MAPK8IP1, MAPK8IP2, MAPK8IP3, MAPT, MARK1, MARK2, MARK3, MARK4, MASP1, MAT2B, MATN2, MATR3, MAVS, MBOAT7, MCAM, MCAT, MCCC2, MCTS1, MCU, MEAK7, MECP2, MECR, MESD, MEST, MFF, MFGE8, MFN1, MFN2, MGST3, MIA3, MIB1, MIEN1, MIF, MINK1, MIXL1, MLEC, MLLT11, MLST8, MMAB, MMEL1, MMGT1, MMS19, MOAP1, MOB4, MOGS, MON2, MOV10, MOXD1, MPC1, MPP2, MPP3, MPRIP, MRC2, MRM3, MRS2, MSH2, MSMO1, MT-ATP6, MT-CO2, MT-CYB, MTAP, MTCH1, MTCH2, MTCL3, MTDH, MTMR6, MTMR7, MTMR9, MTPN, MTX1, MTX2, MVP, MYADM, MYD88, MYDGF, MYEF2, MYG1, MYH10, MYH14, MYH9, MYL6, MYL9, MYO1B, MYO1C, MYO5A, MYOF, NAA10, NAA15, NACA, NACAD, NACC1, NAGK, NAMPT, NAV1, NBAS, NBEA, NCALD, NCAM1, NCAM2, NCAN, NCDN, NCKAP1, NCLN, NCOA5, NCS1, NDEL1, NDRG1, NDRG2, NDRG4, NEDD8, NEFH, NEFL, NEFM, NEGR1, NEK7, NELFE, NEMF, NENF, NEO1, NEXN, NF1, NFASC, NFRKB, NID1, NIT1, NIT2, NLGN2, NME1, NME2, NMT1, NNMT, NOD2, NOL4, NOL4L, NOLC1, NOMO2, NONO, NOP56, NOP58, NOVA1, NOVA2, NPC2, NPLOC4, NPM1, NPNT, NPTN, NR2C1, NRBP1, NRCAM, NRDC, NRP1, NRP2, NSDHL, NSF, NTM, NTMT1, NTPCR, NTRK3, NUCB1, NUCKS1, NUDC, NUDT16L1, NUDT21, NUDT3, NUDT5, NUDT9, NUMA1, NUMBL, NUP62, NUP93, NUTF2, NXF1, NXN, OAT, OCRL, OGA, OGDHL, OGT, OLA1, OPA1, OPCML, OPTN, OS9, OSBP, OSTC, OTUB1, OXA1L, OXSR1, P2RX3, P3H1, P3H4, P4HA1, P4HA2, P4HB, PA2G4, PABPC1, PABPC4, PABPN1, PACS1, PADI2, PAFAH1B1, PAIP1, PAK1, PAK2, PAK3, PAK5, PALLD, PALM, PALM2AKAP2, PALM3, PANK4, PARD3, PARK7, PARP1, PAWR, PBDC1, PBRM1, PBX1, PCBP1, PCBP2, PCBP3, PCBP4, PCCA, PCCB, PCDH1, PCDH9, PCLO, PCM1, PCNP, PCNT, PCSK1, PDCD6, PDCL3, PDE12, PDE4B, PDIA3, PDIA4, PDIA6, PDK1, PDPK1, PDXK, PEA15, PEBP1, PEF1, PELP1, PEPD, PEX5, PFDN1, PFDN2, PFDN5, PGAM1, PGAM5, PGAP1, PGK1, PGM1, PGM3, PHB1, PHB2, PHF10, PHF24, PHF5A, PHGDH, PHPT1, PI4KA, PICK1, PIGK, PIGS, PIGT, PIN1, PIN4, PJA2, PKP1, PLCB1, PLCG1, PLD3, PLEC, PLIN1, PLIN3, PLOD1, PLOD2, PLPBP, PML, PMM1, PMPCB, PMVK, POLDIP3, POLR2A, POLR2B, PON1, PON2, PON3, POSTN, PPIA, PPIB, PPID, PPIH, PPIL1, PPIL3, PPIP5K2, PPM1A, PPM1B, PPM1E, PPM1F, PPM1G, PPME1, PPOX, PPP1CA, PPP1CB, PPP1R12A, PPP1R3A, PPP2R1A, PPP5C, PPP6R1, PPT1, PQBP1, PRAF2, PRDX1, PRDX2, PRDX3, PRDX4, PRDX5, PRDX6, PREB, PREP, PRG4, PRKDC, PRKRA, PRMT1, PRPF19, PRPS1, PRR36, PRRC1, PRRT2, PRUNE1, PSD2, PSD3, PSIP1, PSMD1, PSMD2, PSMD3, PSMD4, PSMD5, PSMD6, PSMD7, PSMD8, PSMD9, PSME1, PSME2, PSME3, PSMF1, PSPC1, PTBP1, PTBP2, PTBP3, PTCD3, PTGES2, PTGFRN, PTGR1, PTH2, PTK7, PTMA, PTMS, PTPA, PTPRG, PTPRN, PTPRS, PTTG1, PTX4, PUF60, PUM1, PURA, PURB, PXDN, PYGB, PYM1, QDPR, RAB10, RAB12, RAB14, RAB15, RAB18, RAB1A, RAB1B, RAB21, RAB23, RAB2A, RAB2B, RAB30, RAB35, RAB3A, RAB3B, RAB3C, RAB3D, RAB4A, RAB4B, RAB5A, RAB5B, RAB5C, RAB6A, RAB6B, RAB6C, RAB7A, RAB8A, RAB8B, RAB9A, RAC1, RAC3, RACK1, RAI14, RALA, RALB, RALY, RAN, RAP1B, RAP1GDS1, RAP2A, RAPH1, RASAL2, RBBP4, RBBP7, RBM12, RBM14, RBM25, RBM3, RBM39, RBM4, RBM8A, RBMS1, RBMX, RBX1, RCAN2, RCN1, RCN2, RDH11, RDH13, REEP1, REEP5, REM2, RENBP, RER1, RFTN1, RGMA, RGMB, RGS11, RHEB, RHOA, RHOB, RHOC, RHOT1, RIC8A, RIMS1, RMDN3, RNF17, RNF41, RNPS1, RO60, ROCK2, RPL14, RPN1, RPN2, RPTOR, RRAGA, RRAGC, RRAS, RRAS2, RRBP1, RRM1, RSF1, RSU1, RTCA, RTCB, RTN1, RTN3, RTN4, RUFY2, RUFY3, SACM1L, SACS, SAE1, SAFB, SAFB2, SAMM50, SAP18, SAR1A, SAR1B, SARM1, SARNP, SART3, SASS6, SBDS, SBF1, SCFD1, SCG2, SCG3, SCN2A, SCN3A, SCN3B, SCO2, SCP2, SCRN1, SCYL1, SCYL2, SDC3, SDHA, SDHB, SDSL, SEC13, SEC62, SEC63, SELENOF, SELENOH, SELENOI, SELENOT, SEMG1, SEPTIN11, SEPTIN2, SEPTIN5, SEPTIN6, SEPTIN7, SEPTIN8, SEPTIN9, SET, SETD3, SF3A3, SF3B1, SF3B2, SF3B3, SF3B4, SFPQ, SFRP1, SFXN1, SFXN3, SGIP1, SGPL1, SGTA, SGTB, SHOC2, SHPK, SIAE, SKIC2, SKIC3, SKIC8, SKP1, SLC18A3, SLC1A4, SLC25A10, SLC25A6, SLC30A7, SLC30A9, SLC44A2, SLIRP, SLIT2, SLK, SLTM, SMAD5, SMAP1, SMAP2, SMNDC1, SMPD1, SMU1, SMYD3, SMYD5, SNAP91, SND1, SNF8, SNPH, SNRK, SNRPA, SNRPD1, SNRPD2, SNRPD3, SNW1, SNX1, SNX12, SNX18, SNX2, SNX27, SNX3, SNX30, SNX4, SNX6, SON, SORBS3, SOS1, SOX15, SPAG1, SPAG9, SPCS2, SPCS3, SPECC1L, SPEN, SPG21, SPHK2, SPNS1, SPRY4, SPTBN1, SRC, SRP14, SRP19, SRP54, SRP68, SRP72, SRPK2, SRPRA, SRPRB, SRR, SRRM1, SRRM2, SRRT, SRSF1, SRSF2, SRSF3, SRSF4, SRSF5, SRSF6, SRSF7, SRSF9, SSBP1, SSRP1, STAM, STAT1, STAT3, STAU1, STAU2, STBD1, STC1, STIM1, STIP1, STK24, STK39, STK4, STMN1, STMN2, STMN3, STMN4, STOM, STRAP, STRN3, STRN4, STT3A, STT3B, STUB1, STX12, STX1A, STX1B, STX5, STX7, SUGP2, SUMF2, SUMO4, SUN2, SURF4, SV2A, SV2C, SVIL, SYAP1, SYCE1, SYCP3, SYK, SYN1, SYN2, SYN3, SYNC, SYNJ1, SYNM, SYNPO, SYT1, SYT11, SYT13, SYT17, SYT2, SYT5, TAB1, TACC2, TACO1, TAF15, TANC2, TAOK1, TBCA, TBCB, TBCC, TBCD, TBCE, TBL2, TCAF1, TCF25, TDRD3, TDRKH, TEC, TECR, TES, TEX10, TFAM, TFB1M, TFCP2, TFG, TFRC, TGM1, TGM2, THBS2, THOP1, THRB, THY1, TIA1, TIAL1, TIGAR, TIMM29, TIMM44, TIMM50, TIMP3, TIPRL, TJP2, TKFC, TKT, TLN1, TLN2, TMA7, TMC1, TMCO1, TMED4, TMED7, TMED8, TMED9, TMOD2, TMOD3, TMX1, TMX2, TMX3, TMX4, TNIK, TNIP2, TNPO1, TNPO2, TNPO3, TNS2, TOM1, TOMM34, TOMM40, TOP1, TOP2B, TOR1A, TPBG, TPD52, TPD52L2, TPM1, TPM2, TPM3, TPM4, TPP1, TPP2, TPPP, TPPP3, TPR, TPT1, TRA2A, TRA2B, TRAK1, TRAP1, TRIM2, TRIM21, TRIM28, TRIM3, TRIM4, TRIO, TRIOBP, TRNT1, TRPC6, TRPV1, TRUB1, TSC2, TSFM, TSN, TSNAX, TSSK4, TTC1, TTC3, TTC5, TTL, TUBGCP4, TUBGCP6, TUFM, TUSC3, TWF1, TWF2, TXLNA, TXNL1, TXNRD1, TYRP1, U2AF2, UBA1, UBA3, UBA6, UBE2H, UBE2K, UBE2M, UBE2N, UBE2O, UBE2Z, UBE3A, UBE3B, UBE4A, UBFD1, UBR3, UBR4, UBTF, UCHL1, UCHL3, UCHL5, UFD1, UFL1, UFM1, UFSP2, UGDH, UMPS, UPF1, UQCR10, UQCRC1, UQCRC2, USH2A, USO1, USP9X, VAC14, VAMP2, VAPA, VAPB, VASP, VAT1, VAT1L, VBP1, VCAN, VCL, VDAC1, VDAC2, VDAC3, VGF, VIPAS39, VPS11, VPS16, VPS18, VPS25, VPS28, VPS29, VPS35, VPS36, VPS45, VPS4A, VPS4B, VPS51, VPS52, VSX2, VTA1, WAC, WASF1, WASF3, WBP2, WDFY1, WDFY3, WDR1, WDR13, WDR18, WDR26, WDR37, WDR44, WDR45B, WDR47, WDR5, WDR6, WDR7, WDR77, WDR82, WFS1, WNK2, XIRP2, XPO1, XPO7, XPOT, XPR1, XRCC1, XRCC5, XRCC6, XRN2, YIF1A, YIPF5, YIPF6, YKT6, YLPM1, ZEB2, ZFPL1, ZFR, ZMPSTE24, ZMYM2, ZPR1, ZW10, ZYX
